Paper: PMC9550229
Source: Rummagene, which extracts columns of genes from supplementary tables. Genes are given as human symbols even where the study used another organism, and not in the table's order.

Column: rbac073.nxml--Official_gene_symbol
Caption: the mRNA and protein levels were screened. Their relative expression values are shown in **Table 3**  Relative expression values of gene/protein pairs determined in the transcriptomic and proteomic experiments (n = 3, mean values are listed in the table)24hCSF10.73↓ACOT20.75↓FAH0.78↓LBH0.77↓HYOU10.83↓UQCRB0.81↓CTH0.69↓HIST1H1C0.76↓FDPSLSSPMVKNUCB20.79↓
Genes (12): FDPS H1-2 PMVK CTH FAH NUCB2 LBH HYOU1 CSF1 LSS ACOT2 UQCRB
